Gene lists read by software from the paper's tables and supplementary files (Rummagene). Names were converted to human gene symbols, whatever the organism studied; row order is not kept.

Genes (2128): PICALM, PODNL1, PLK2, APCDD1, TAF7, EGR1, RFX7, SLCO3A1, CIZ1, UHMK1, MSL3, OGFOD2, PARVB, FLT4, STAT3, SELENBP1, RCOR3, COMMD1, NARF, MRPL17, PRMT1, TM4SF1, RNF139, NIP7, SERPING1, TRIB2, SHISA2, PKP2, PPP2R2B, MEF2A, IL18BP, RPF2, LIPA, ECSCR, PUF60, MOCS2, MPDU1, B4GALNT2, CACNA2D2, GSTA1, PLCB1, ID1, SNAI1, MGAT1, FTH1, DGUOK, LAMC1, DYNLT1, GABARAP, OSBPL5, CBX6, CDA, TM2D2, PROCR, AHSA1, TMPRSS2, MEIS1, CLN6, HOXA3, EMP1, NLK, ATP6V0D1, ARHGAP27, SPINT2, REG4, VPS13D, LAMA5, ANXA1, FEN1, CLDN5, GOLM1, SERTAD1, ADCY4, PRRX1, ZCCHC24, TBXAS1, QKI, ATXN1L, ARL4A, SSR3, EFNB1, ARPC1B, STX12, PNKD, HBP1, PCDH12, MEP1A, PGAM1, IRF1, TUBA4A, NSMCE4A, PSMF1, TCEA2, RIMS1, GEM, PCDHA4, TAF15, TTYH1, FCN3, CLEC1A, GMNN, INF2, FAM171B, LMNA, TMEM204, ZC3H13, RNFT2, DHRS7B, BAMBI, UBB, CCL2, ISY1, STARD10, KLF7, PLD1, IER3, FLYWCH2, P2RX4, PROM1, CHD9, CCDC69, GEMIN8, ENG, NHERF1, UQCRC1, TAF13, PCBP2, PALM, SPTBN1, UBE2W, NPFFR1, GIMAP8, PTPN23, AP2S1, SCNN1A, ACAA1, TUBA1C, TIE1, CTNND1, EPHA3, GCC1, ESRP2, DEGS1, STC2, PLD3, TOP2B, LITAF, NUSAP1, RAB33A, SRP14, DIAPH1, ZMYM4, MGAT4A, PERP, CKMT2, ORAI1, RNF138, EPB41L3, FBXO48, BEND6, PPP1R16B, ILK, JAK2, SEC22B, HNRNPK, ARHGAP12, TRIM39, KLHL18, CD36, MRPL18, AMZ2, HLA-E, COL4A1, NFE2L1, GAB3, RGS16, UHRF2, IFI27, SH2D4A, LMO4, PHLDB1, GSDMB, LRRC14, SLC43A3, FABP5, LAP3, SMAD1, SAMHD1, TENT5A, PCDH17, TXNDC12, PRSS23, H3-3B, SNRK, SF3B4, FNDC4, MSTO1, TCF4, RAPGEF4, FASTKD4, FRYL, XPNPEP3, SKIL, PIK3R3, STARD3, ZNF613, ASPG, LMO7, ICAM2, CCL14, SLC29A1, NAPA, SRSF5, GPR4, TNFRSF1A, DNMT1, PXN, SAP30BP, TMEM47, COL6A2, CAVIN3, AP2M1, PDCD10, PDZRN3, HNF4A, GPRC5B, MRPS26, ANKRD28, STIMATE-MUSTN1, LGALS4, RBM19, IRGQ, KBTBD2, SPAG7, SLC12A8, PNRC2, ID2, SASH1, KDELR1, LCP1, MCM3, WEE1, ASL, CALR, KLF10, DENND1A, NFKBIZ, TMEM219, TBX10, ELOVL5, CCT7, MFNG, MRGPRF, OTULINL, B9D1, POLR1E, ITPKB, TMEM98, IFI44, RPL23, HMGN4, HPS6, FABP1, EPS8, GCHFR, SNX3, KIF22, NUMB, GRB10, BMP6, ETS2, TCF12, SLC16A2, HHIP, ABCE1, KLHL20, OS9, NHSL2, FOSB, PIK3CG, ALG5, MT2A, ZNF638, IL24, ACVR2A, LRRC26, EIF4G2, CREB5, CDK2AP2, SNRNP40, IL1R1, RBM4, GTF2B, CKMT1A, DNTTIP1, CTNNA1, ERG, THBD, TFDP1, SLC38A2, ZNF611, PRUNE2, IP6K2, CDK7, ATM, LEF1, LAMC2, ACSL5, MDGA2, DOCK6, CCNG1, MECOM, ABCB1, ARHGAP11A, HS3ST1, MEIS2, PXDN, GADD45B, LRRC32, LAPTM4A, EIF5, CNTNAP2, ELK3, RRBP1, PTGER4, CD59, TGM2, ZEB1, PLOD3, NR4A2, CDK5RAP3, KBTBD3, GASK1B, TRIM31, COMMD6, CREM, ASS1, STARD3NL, CPT1A, RBM17, GRB7, MAP6, RASSF7, LRRC41, PSME3, GPR137B, PLEKHO2, DPYSL2, HEY1, FABP2, GALNT3, ATRX, GSDMA, NID1, STING1, MIPOL1, SRSF6, ABHD4, TEK, HAGH, P2RX5, TMEM11, LAMP1, SACK1B, PSME4, HLA-DQB1, ARHGAP29, COL6A1, TOB2, COMMD7, FOXM1, CSRNP1, MLPH, TNFRSF8, MUC4, NUDC, FBXL5, CDH17, CKB, ZNF367, ARMC8, ATP2B1, ALG9, HMGCS2, TMEM45B, SH3D19, HLA-DRA, ODC1, EEF2K, ABHD11, PIM3, FGFR1, ZNF521, MANBAL, ASF1A, ZBTB7C, ETV4, EPB41L5, AKAP1, DLC1, KLHL25, ITPRID2, NCF1, DGKA, CPXM2, ZNF385D, GLT8D2, PHLDA2, BEST4, POSTN, DNAJC7, NSF, ELMO3, PDCD4, CSRNP2, PDSS2, GOSR1, YWHAB, VWA1, ST8SIA4, RASGRP3, OAZ2, VAT1, SRSF3, RALA, HAPLN3, SPIN1, ELF4, CPEB3, ITGA6, HLA-C, TAGLN2, SRGN, SHMT2, XRN2, PAK1, CXCL12, MACC1, MEF2C, HSPH1, GOLPH3, CAV1, CDCA2, ROBO4, PRNP, SLC25A33, STS, LRIG2, SLC1A5, SIN3A, SH3GLB1, MUC5B, SEMA3B, NID2, ENY2, ENTPD1, WDR77, PSMA6, PTTG1, LCTL, YPEL2, MAP2K1, ZNF37A, ANKS1B, ZZZ3, NFIC, SRGAP2, STT3A, LAPTM5, ACTN1, PRELP, SOX18, FKBPL, COMMD5, MYCBP2, KIF18B, RAB13, XYLT1, EIF2B2, CUEDC2, NOTCH4, RPL36A, THG1L, GFI1B, H2AC6, NR3C1, PDLIM1, DPYSL3, BABAM2, GNG2, CRIP1, LDB2, RBM23, C1R, CCDC85B, DAXX, CAV2, CLDN4, GPR108, PRRC1, GBP3, RXFP1, HAUS4, LCP2, SPINK1, KCTD12, DUSP10, ZC3H4, ZNF219, ARMCX1, RSL1D1, ATP1B1, PHLDB2, NCAM1, PAIP2, ZNF208, KIF20B, THRB, SND1, CHMP2A, GJA1, EGR3, RPL34, PSMC6, AFAP1L1, ARHGEF17, SSH1, CDH1, S100A14, CHMP1B, APTX, CDCP1, STAT1, SLCO4A1, RASAL2, NPNT, PSMC2, SKAP2, ATP9A, LCORL, PDIA4, CALCRL, ATP5F1C, ID3, ITGB1, CHST11, CLIC2, LMO2, ATL3, AP1S1, TPM4, DNAJB11, DLG3, LEFTY1, SLC16A12, LGALS1, PAX5, AOC3, RHBDD2, TNFAIP1, PRRG1, TPSG1, TMEM50B, SH2D3C, SKA2, LHFPL6, TECR, ZNF384, TMTC1, TJP2, RND1, CCND3, TFG, FGFR1OP2, ATP6V0B, MBNL1, PSMB1, ZNF677, DUSP23, PLD5, MRPL14, CNRIP1, RND3, AGR2, ADIPOR1, BDP1, RBBP5, ANP32E, NDUFB2, CLEC3B, PCNA, DCHS1, CBR1, ETF1, RPS6, ETS1, LDLRAD3, SLC43A1, CYTL1, PAF1, CSRP2, SNRPD1, MTUS1, MEPCE, IRF7, IGFBP7, TGFBR2, PEDS1-UBE2V1, RAP1GAP, GK, IGFBP3, SLC35A4, B3GNT6, CLPB, DENND5B, RBM42, SYS1, VIM, PODXL, GALNT7, TRAP1, DHRS9, TRIB3, B2M, SPATA13, PALMD, RNASE1, METTL5, TSC22D1, EMCN, TMX2, CDK10, RAI14, RBPMS, SERPINB5, ZNF671, ARFRP1, ARRDC3, ERGIC2, IARS1, LRRC70, LAD1, HIF1A, TMPRSS4, TBC1D22A, ZFP36L1, ACO2, TRPV3, SEC24C, SPATS2L, HSPB1, PIGR, IFRD1, PRRG4, CDK5R1, TNFRSF21, CWC22, PLAU, CLTC, MED12L, DYNC1I2, SOCS3, AKT3, ANAPC11, BLK, NR4A1, MCAT, SEMA6A, LYG2, RAB1B, BAZ2B, GRN, FLOT1, DYNC1H1, GABRP, MORF4L2, TUBA1A, MYBL2, ST6GALNAC1, RPS16, ZFC3H1, RAPGEF5, VRK3, RNASE4, TMSB10, ZNF71, ENC1, CX3CL1, CDC42EP5, SLAIN2, JAM3, RCN1, PAFAH1B2, FAP, BMPR2, HPCAL1, ANGPT2, ZNF267, EPHX4, CAST, RARS1, MPP3, CCDC40, AMOTL2, CDS1, ASXL2, LPP, LBR, CD63, HSPA5, VPS11, KDR, CTTNBP2NL, RBMS1, POGLUT1, GNAI2, TNNI1, HLA-A, CCDC43, POLA1, KHNYN, MED30, MYLK3, ANTXR1, TMED10, RHOG, LPXN, IMP3, GYG1, JAK1, ANGPTL2, CAND1, PCM1, NRBF2, PDLIM5, GOLGA7, COQ10B, ERN2, CCNI, JMJD1C, ATP2A2, TSPAN4, TACC2, CD81, LSM1, ACADVL, CDC42EP4, A2M, CCT2, COX15, SRRM2, ADARB1, CYB5R3, TRAPPC3, CARHSP1, YIPF5, APLNR, DNM3, LRP5, TEAD4, TMEM167A, KCNJ5, USP13, SPTLC2, FAM167B, GTPBP10, CDC42EP3, SLC39A13, MGST1, PPFIBP1, PRKCE, SLC39A3, EPHB4, SLC9A7, HSPA4, EIF1, EED, RCAN2, SH3BGRL3, FCGBP, DCAF11, SULF1, LY96, COX19, MAGOHB, HIPK3, ZNF296, MOAP1, HLA-B, DDR1, TUBB2A, GRAP, ATF3, HS3ST3B1, SP1, ASAH1, MNT, FBXL14, ITPRIPL1, RNF4, CLDN3, SPARC, HAT1, A4GALT, CAT, COXFA4, QSOX1, PLEKHO1, KRR1, EGFL7, RSRC1, LRRC59, METTL13, NINJ1, HUWE1, SCRN2, TIMP3, CRBN, MXRA7, FYN, CDK2, ADAMTSL3, EBF1, PHACTR1, PPARG, MSN, HINT1, UNC5B, CALM1, TGFB1, ORC4, ITGB1BP1, FZD4, CRYGS, ASAP1, RBM39, MGP, FAM3D, ARL16, CNN1, NIPA2, CYYR1, PRR15L, TTC28, CRIM1, STRN4, LILRB1, SETMAR, IGF2R, LAMA4, TXNDC5, ERI3, NRP2, CD46, FOXP1, EGLN3, YIPF1, TRA2A, TAX1BP1, GSN, ITM2B, NF1, TMBIM1, PSG4, CRIP2, TAP2, FLI1, RAB7A, SLC3A1, TIPARP, DDX5, RHOA, FBXO21, TBC1D4, UBQLN1, ATXN10, RABGAP1L, PRKAR2A, RABGEF1, TIPE1, PARD6B, TMEM222, MYL12B, SPINT1, FUCA1, SPA17, RBP4, PLAT, RGS2, FHL2, RDX, DLX2, PFKFB2, ARPC2, ZHX2, CASP4, SPINK4, FOXQ1, APBB2, PNP, PRR13, FAM174A, TMEM176A, HYCC1, HERPUD1, TMEM9B, ITSN2, THBS1, SSNA1, SPTLC3, DYNC1I1, BET1, H2BC12, TRAPPC6A, GNB1, ITGA5, GET1, STT3B, PUS7L, CDC20, KLK11, CHMP5, DDIT4, PSMD2, COL13A1, POLD2, PALM2AKAP2, ZFYVE9, TPD52L1, ITPA, PCDHGC3, ZNHIT1, ADARB2, ST7, IFT52, VCAM1, ESRP1, CLDN7, UBE3A, NRG1, ACTR1A, IQGAP1, RALB, CSNK2B, SUPT20H, NOD1, COL18A1, ZYX, SPECC1, BCLAF1, WWTR1, SS18, PTGDS, DOK5, FUT8, ATP5PD, OSMR, MED10, TSG101, SNRPN, SFN, CEMIP2, TCF7L2, MAP1LC3A, MYNN, GBP1, EIF5A, PRKCH, LARP4, RAB14, HDAC2, TSR2, PDHX, TIMM17A, TNFSF12-TNFSF13, SLC35E1, RAB2A, CENPL, ADIPOR2, GYPC, SREK1, OGFR, COG3, RHOJ, DDX3X, TTC27, SFRP1, ST14, PLS3, RPGR, YIF1B, SNTB2, GALK2, ANXA11, RNF24, CCDC3, RIN2, SMARCB1, LIFR, ITGAV, ARL15, ITPRIP, DDX21, MRTFB, QRICH1, CYP51A1, FBXO3, HOOK2, SMURF2, HSD17B2, FOXN2, SFPQ, SAT1, NDUFV1, STAU1, MAST4, IGF2BP2, EPHX1, CLCA1, FXYD5, HOXA9, PPP1R13B, TAF2, IER2, THSD7A, WDR72, CAMP, LEO1, UBE2D3, SYF2, TTC3, EFEMP2, DUSP6, TTLL6, PTPRB, SF3A3, PPP1R15A, RHOB, SOX17, CYCS, MTMR2, PCK1, MFAP3, PAFAH1B3, KCNAB2, LMCD1, ATOH1, FBP1, MRPL43, SSBP1, SFMBT2, TMBIM6, NEDD4L, PRSS8, RAB5C, MSC, UBAC2, MYL9, ID4, FRAS1, UBE2T, HSF1, SET, WWC2, OXA1L, SYT11, PRKAA1, SYNPO, NOS3, CAPNS1, NFIB, IGF2, STAT5A, ZG16, DCAF12, BLM, DNAJB1, SERPINH1, LIPG, DES, AHR, ZBTB47, KHDC4, CFI, TOMM20, MPV17, MCAM, YPEL5, CAPN5, KLF16, MYL12A, UTRN, TSPAN31, ITGA1, NR4A3, BTF3, SHANK3, LASP1, ITM2A, HNRNPC, CCDC82, KAT2A, GLUL, KCNJ15, AEBP2, SELP, SDCBP, CREB3L1, CSNK2A1, PPIC, GPX2, JUND, UBC, KLHL33, FRMD4B, GIMAP7, RAMP2, ODF2L, DDOST, SRP19, ONECUT3, TBCC, TMEM176B, ITM2C, ASCL2, LRRFIP2, IFT80, ALPK3, LGALS2, SPNS2, LBH, FKBP1A, LAMB1, CTNNB1, SERPINE1, HLA-DMA, PLS1, SEC14L1, ZNF517, CDX2, KLF4, TSPAN8, CDKN1A, IGFBP4, PIP4K2A, NDUFA9, RASGRF2, KIF5B, ARFIP2, UPP1, AKAP13, MYC, ARIH1, RAPGEF3, CDC50A, NR3C2, HBEGF, VIP, ATP2C1, DEDD, BID, GCNT3, KATNAL2, TUBA1B, PRND, CUTC, FAM107A, APPL2, ATP6V1C1, CDC37, AIF1L, GBP2, PDZK1IP1, GP2, SRRM4, NIF3L1, SYTL2, IFNAR2, TAPBP, BHLHE40, BCAP31, ADD1, MCL1, IFNGR2, ANP32B, SPART, F2RL3, HSPA1B, NDST1, NT5E, RPL26, TNFAIP2, CYB5B, INSIG2, DERL2, CHN1, NUB1, NGRN, SERPINA1, XBP1, SLC16A7, ACVRL1, GMFG, ARHGDIB, HNRNPM, VDR, ACBD6, OCLN, DUSP7, HSPB8, PREPL, KIAA0319L, LRRFIP1, VASH2, ZNF570, KLF2, GTF2H1, MAGEH1, SNCG, RER1, VPS41, GNPAT, PGM2, FOXK1, GABARAPL2, MUC1, ELF3, ZFP36L2, TRPM4, RBM47, NDFIP2, ACVR1, CD151, FCHO2, MMRN2, TRAPPC10, EIF3K, TLK1, SMC1A, VOPP1, TOB1, HSDL2, PTP4A3, VRK2, CHD2, HEPACAM2, NFATC1, ZNF706, IGFBP5, MRPS21, SERINC2, KLK8, TOMM40, HSP90AA1, STARD13, TNFRSF6B, BECN1, GINS2, MAMSTR, PDLIM4, EBAG9, RAP1B, BTG1, SLC25A4, STX6, ITGB3BP, ESAM, DNAJA4, CDH5, HPS5, FHL3, ABI3, NOB1, NHERF2, FOXL1, XAF1, CC2D1B, HLTF, PDCD6IP, CFL2, HNRNPF, PLEKHF2, PMAIP1, TM9SF4, ELF1, STC1, CCNJ, GPX3, SCHIP1, MCM5, F8, ERCC1, NUP93, KRT7, KRT8, TSPAN18, PTPRM, PRSS3, ENO3, SQOR, TUBB6, RALGAPA2, PPIL2, S100A3, REP15, LGALS3BP, MPZL2, TPM1, CCND2, NOSTRIN, SMG7, RASEF, PTPN13, JUP, CD2BP2, IFI16, POLD4, STARD9, RIPK2, TACSTD2, PLEKHM3, MYO15B, SH2B3, ALDOA, LRP10, SORBS1, RRP9, CPNE8, CCN1, EIF3D, BTN2A1, TMEM69, KCNMA1, KDM5A, PTPRQ, DOCK4, XRCC6, TMEM54, KRT18, PNPLA8, CYP3A5, CHCHD3, IL33, RREB1, CEP57L1, SYTL1, TFE3, CBLB, POU2F3, PSMC5, SPDEF, LIMS1, BGN, CAVIN1, NAA38, MB, ZPBP2, NCKAP1L, RBCK1, ZC3H12A, TARS2, NAV1, PKN1, MPG, PRRG3, CEACAM1, BEX4, PPP1R10, NEUROD2, GDF15, ZNF366, PYROXD1, LSM12, PCDH1, HSPA8, P2RY6, B3GNT3, CAP1, SCARF1, ECE1, DYSF, DSG2, SIGLEC8, RIPOR1, LRRC28, ISG15, RIPK1, TSPYL5, IL6ST, RNF34, SORBS2, TXNIP, SERF2, BDKRB2, GIMAP4, POU5F2, TBX20, SPECC1L, BAG3, PRKAR1A, WARS2, ANKRD55, TAP1, ZNF641, G3BP1, MYADM, ADAMTS4, ECH1, RNF149, SIVA1, ANXA6, STOM, E2F7, YARS1, HCLS1, IL22RA1, CEP72, PILRB, ALKBH5, G3BP2, EIF2S3, ZDHHC3, MTX2, LDLR, REM1, SNX5, CDH23, R3HCC1, LPAR6, CLEC14A, SOX7, NPC1, HOXD3, PDGFD, PHGR1, ANKRD53, CMTM3, BCL10, RFTN2, CIRBP, CCDC80, SACM1L, LCAT, LOXL2, FERMT2, ZNF512, FOSL2, PTPRE, TNFRSF4, TOM1, SOCS2, THSD1, UBP1, CRK, SERPINE2, CFLAR, NUP43, TRIM46, KLHDC10, ABCC3, TPX2, RNF128, PRAP1, MGLL, ARMCX2, SYVN1, SH2D1B, ENPP2, IFI30, PTMS, IFITM2, ADM2, GNAQ, ZBTB20, KCNN4, RAD21, ZFX, DBN1, CD24, UBR7, TFCP2L1, ZNF593, SCOC, HNRNPU, TCEAL4, CTHRC1, ZNF287, VWF, SLC35C1, NTAN1, HYAL2, FLT1, MET, ZNF467, CNIH3, MACF1, ARL2BP, SF3B2, APLP1, CDK2AP1, SHROOM4, ICA1, SGK1, REST, RIGI, WRNIP1, KLF13, ETFB, RNF10, MUC13, NDEL1, TFF3, ACTG1, TGFB1I1, NOSIP, PLVAP, KLHL5, FMNL3, OTUB1, HSPG2, CAVIN2, SMYD2, PEX5, PPP1R1B, STAB1, HSPA12B, TLL1, PABPC1, ZNF93, ECHDC3, LGALS3, TRIM47, TPM3, PTPRG, DNAJB4, HDHD3, ANTXR2, SLC16A14, PSMD12, VIL1, RAB11FIP1, ATP10D, TMCO1, CSNK1A1, ARPC4, EMD, ADAMTSL4, RPAP1, DDX17, MGST2, MSRB3, CPNE5, ZNF207, KIF5C, ZFAND2A, FSTL1, NFATC2, HSP90AB1, ADAM15, EIF3I, RGS3, SCAMP2, SERBP1, AGR3, DCLRE1B, SETD5, GGA1, GCNT1, CAPN3, FGD5, RAC1, HLA-DQB2, HSD17B7, H2BC15, FXR2, RALY, LXN, SPSB3, NELFE, MAP2K3, CHIC2, GSDMD, FBXO8, JAM2, PURA, DCLRE1A, FES, RASAL3, CSF2RB, B3GNT2, XPO1, NKIRAS2, ZNF274, ASH1L, CDH13, CLEC12B, ERRFI1, MMRN1, HHLA1, G6PC3, RASIP1, CCT4, LPAR5, PEA15, CDKN3, CBFA2T3, CCND1, CCNB2, PML, ACIN1, CR2, CTSB, TMEM132B, JOSD1, DUSP14, POR, CASP3, PPP1R16A, CANX, ITPR1, ANXA13, IRF9, ARMC2, KLF6, MEOX1, PLA2G4A, MOB2, BRCA1, EIF3H, CACYBP, RASA4, RPS24, OVOL1, TSPAN14, MCTP1, AQP1, LAMA3, ARL2, PAH, CAMK1D, DPCD, FLNA, HLA-DRB1, UBE2E2, IVNS1ABP, HMGCS1, DOCK9, CSAD, MYO1B, YKT6, TOP1, ROBO1, FOS, METTL3, GP9, UACA, HEG1, NFKB1, CLDN1, ADAMTS1, EPCAM, RGS19, RPL28, BPNT2, IFITM3, GPRC5A, MRPL37, PELO, STRN, DDIT3, DLGAP4, URM1, CYTH1, VAMP5, ATP6V1C2, FAM133B, HTRA1, ADAMTS9, OXR1, PPP1R15B, EHF, RAMP3, SMCHD1, SLC10A6, KANK3, HHEX, FARP1, SDC4, CHD7, FRMD6, MUC20, CTSS, MVP, ITGB7, DST, TGIF1, HSPA1A, HDAC7, PRAF2, ARHGEF11, CLIC4, SLC67A1, STAMBP, IFITM1, SPTLC1, WDR1, RRAGA, RBM7, SHISA5, PELI1, GALNT12, TAF11, CD55, OSBPL2, KRT20, LAYN, SLC38A1, NFKBIA, S100P, RBP7, NFASC, RUVBL1, FBXO32, HMBOX1, SELE, HECW2, CEACAM5, ZNHIT6, NDUFB5, CMTM7, SPTAN1, CD74, AR, KRT19, LAMB3, CMTM6, MTFP1, AGPAT2, EPS8L2, MMP16, PLEKHG2, GNL1, RCAN1, COL15A1, EPS8L3, THOC1, CLEC2B, NUP54, ZNF511, GNG11, SNRPB2, FILIP1, ZFAND5, EPAS1, PCMTD1, MRPL30, RASSF6, LILRB2, PAN3, GPR146, EIF3L, TEX264, RTN4, UBXN1, AHNAK, CXCR6, CDC14A, ATXN7L3, ZFR, ACP6, CEACAM6, CHST1, TMEM107, EGR2, WARS1, DHRS3, HMGN3, FDPS, GJA5, CAPN8, PREX2, LILRA2, TRIB1, CASP7, PLXND1, CAMK2D, CD34, ZMYND11, YRDC, BCAM, CD40, SNF8, FABP4, MXD1, NUDT14, PDLIM7, CD82, ERH, NAE1, KLF5, KLK1, EXOSC2, NPRL2, P4HB, ANG, RNF13, PHLPP1, LIMS2, SURF6, CXADR, NUP62, EZR, TMEM50A, RAB25, DUSP5, CTNNBL1, E2F1, TUFT1, PEX13, GATAD2B, JUNB, NEK8, H2AC25, CDK5, CERCAM, PITPNM2, LAMB2, GEMIN7, CYB561, FBXO7, ESYT1, BDH2, GNB5, GGPS1, UGDH, GALNT6, DAD1, PLK3, NR2C1, SLC2A3, TBL1X, DHX9, HDGF, SEC11A, MORN2, XRCC1, DPEP1, ARF3, JUN, ELF2, ATG5, BCAS1, DLAT, GRIA1, TPRKB, ARID5B, DNAJC22, ATP2B4, ZBTB11, ELL2, MAP3K8, PROS1, TRIM72, ZFP36, SQSTM1, NFIL3, IDH1, HES1, NOP16, BATF2, ABL2, RHOC, SRM, CDK14, LSR, KCNK1, EHD3, TOMM40L, SHISA4, RAB10, AZIN1, ARHGAP5, PRKAR1B, SCNM1, SHC1, CALD1, TSPAN1, DPEP2, SDCBP2, IDH3B, PPP3CA, PDGFB, TBC1D9, IRF6, ATXN3, CALU, NEDD9, THY1, TAX1BP3, DOC2B, MUC12, CCNL1, BST2, SEC31A, TUBB, DNAJA1, JCAD, GRAMD1A, CNOT8, ACTB, GRAMD1B, ATP1B3, SMOX, EXOC6, CLK3, ZBED4, MBNL2, ZBTB33, SLC44A2, NFE2L2, USHBP1, PPA2, HOXB13, CIMAP1C, ATAD2, NRN1, MRPL33, BTG2, STARD7, GSTM3, NES, NFYB, NR1I2, MAP4K1, SNX2, SERINC1, TMEM109, CHPF, CCPG1, FBXL7, MAT2B, NRP1, PDK4, RPH3AL, SPOP, UFD1, ARID5A, CD200, ITGAX, ARCN1, XPNPEP1, PITPNC1, ELAPOR1, ANO1, PPID, ARHGEF15, CEP170, ZNF839, CD93, UBE2L3, SHCBP1, NEDD4, YBX1, CFH, TSPAN9, NSDHL, VLDLR, ADM, GJB1, SCGB3A2, HLA-DRB5, ZDHHC6, LRATD2, RBM6, OLFM1, MAP1B, TRA2B, NECAP2, VEGFC, PRPSAP2, CDCA7, SHLD2, GALE, POLR2A, NLRP1, SYT15, CNN3, SF1, SLCO2A1, NEDD8, ZFAND2B, SOX4, PEAR1, DTL, PHETA1, ELMO1, LRPPRC, LUZP1, SDC1, ARID4B, BRD2, YIF1A, OLA1, LIMCH1, SRSF4, PLEKHA1, TRIM44, PGM1, RDH5, TRAPPC1, DENND1B, VASP, MAGED2, MYCT1, TMSB4X, LTC4S, CUL1, EFNA1, HDLBP, COMMD10, NPDC1, HOXA5, GJA4, STAP2, TSPAN7, DAB2, CSGALNACT1, MDK, DAG1, HIPK1, CAPZB, NRIP1, RHBDL2, HNRNPH1, GIMAP5, CARD8, ABHD3, NCKAP1, MRPS22, EPHA2, SPARCL1, TNFRSF11A, VMA21, SLC25A29, WTIP, NINJ2, GTF2H2, EIF2AK3, HRH2, LY86, APOL1, SLC44A4, SLC20A1, APP, MPZL1, CIMIP2A, GJB3, ILF2, TSHZ1, PSMD6, PECAM1, ICAM1, CNKSR3, DNAJC10, TM4SF18, HSPBP1, TNFSF10, CAPN1, PAM, PSEN1, TMEM88, PIP4K2C, VPS25, HK1, PHACTR2, ARHGEF3, WIZ, PHF11, AP1S2, DSP, SLC12A7, TROAP, TJP1, DUSP1, TSC22D3, NAMPT, WSCD1, SDF2, WSB1, MAFF, SGSM3, GNB4, SDHB, ZDHHC24, PAPOLA, JAG2, SPRY1, PMP22, HOXC13, TRIP12, TIFA, VPS26A, TMEM115, PAICS, CKMT1B, HACE1, SH3BGRL, STMN1, FBN1, HIF3A, BTF3L4, NCOA7, UGP2, PTP4A2, TOR1AIP2, LTA4H, IGSF9, BCL6B, S1PR1, FN1, TMUB2, DNAJA2, F3, COL4A2, RAB3C, SYT8, ZCCHC14, CENPE
Column: Table6.xlsx-CMS2-Unnamed_0
Caption: Click here for additional data file

Paper: PMC8669944 (part 2 of 4)
